Paper: PMC4376684
Source: Rummagene, which extracts columns of genes from supplementary tables. Genes are given as human symbols even where the study used another organism, and not in the table's order.

Column: pone.0122089.s011.xls-16HBE14o-_Upstream_Regulators-IPA_Upstream_Regulator_Analysis
Caption: (p≤0.05) were identified, we focused on the top 20 upstream regulators with highest p-values (**S6 Table**)  Up-stream regulator analysis of transcriptomic data obtained from rHla-treated 16HBE14o- and S9 cells.(XLS)  Click here for additional data file
Genes (249): ACVR1B, ACVR1C, ACVRL1, ADIPOR1, AGER, AGT, AKT1, ANGPT1, ANGPT2, ARAF, ATM, AXL, BDNF, BMP2, BMP4, BMP6, BMP7, BMPR1A, BMPR2, CAMK4, CAV1, CCN2, CCN5, CD14, CD160, CD163, CD244, CD28, CD4, CD40, CD80, CD86, CDK1, CDK10, CDK20, CDKN1A, CHUK, CLEC11A, CLEC6A, CLEC7A, CLK1, CLK4, CR2, CSF1R, CSF2RB, CSK, CSNK2A1, DKK1, EGF, EGFR, EIF2AK1, EIF2AK2, EIF2AK3, EPHB1, ERBB2, ERBB3, ERBB4, EREG, ERN2, F3, FAS, FCGR1A, FGF1, FGF14, FGF2, FGF21, FGF3, FGF7, FGFR1, FGFR2, FGFR3, FGFR4, FLT3, GAS6, GDF10, GDF15, GDF2, GFRA2, GHRL, GRN, GRP, GSK3A, GSK3B, HBEGF, HGF, HSPB8, ICAM1, IFNAR1, IFNGR1, IFNLR1, IGF1, IGF1R, IGF2, IKBKB, IKBKE, IKBKG, IL10RA, IL15RA, IL17RA, IL1R1, IL1R2, IL27RA, IL2RG, IL6R, IL6ST, INHA, INHBA, INHBB, INSR, IRAK2, IRAK4, ITGA5, ITGB1, ITGB4, ITPKB, JAG2, JAK1, JAK2, KIT, KITLG, LCK, LEP, LRP6, LRPAP1, LTBP4, LY96, LYN, MAP2K1, MAP2K2, MAP2K3, MAP2K4, MAP2K5, MAP2K6, MAP2K7, MAP3K1, MAP3K12, MAP3K14, MAP3K3, MAP3K5, MAP3K7, MAP3K8, MAP4K2, MAPK1, MAPK10, MAPK12, MAPK13, MAPK14, MAPK7, MAPK8, MAPK9, MAPKAPK2, MARCO, MDK, MERTK, MET, MSR1, MST1, MSTN, MTOR, MUC4, NCK1, NCK2, NDRG1, NGF, NGFR, NODAL, NOG, NRG2, NRTN, NTRK1, NTRK2, PAK1, PDGFB, PDPK1, PGF, PIK3CG, PIK3R1, PIM1, PLAUR, PLXND1, PRKACA, PRKAG3, PRKAR1A, PRKCA, PRKCB, PRKCD, PRKCE, PRKCG, PRKCI, PRKCQ, PRKCZ, PRKG1, PRKG2, PTK2, PTK2B, RAF1, RET, RIPK1, ROCK1, RPS6KA2, RPS6KA4, RPS6KB1, SELE, SELL, SELP, SEMA7A, SFRP1, SHC1, SIGIRR, SLK, SPHK1, SRC, STK11, STK16, STK17B, STK3, STK4, TBK1, TEK, TGFA, TGFB1, TGFB2, TGFB3, TGFBR1, TGFBR2, TGFBR3, THBD, TLR10, TLR2, TLR3, TLR4, TLR5, TLR6, TLR7, TNFRSF11B, TNFRSF12A, TNFRSF17, TNFRSF18, TNFRSF1A, TNFRSF1B, TNFRSF4, TNFRSF9, TREM1, TREM2, TYK2, TYRO3, TYROBP, VEGFA, VEGFD

Column: pone.0122089.s011.xls-S9_Upstream_Regulators-IPA_Upstream_Regulator_Analysis
Genes (298): ABL1, ACVR1B, ACVR1C, ACVRL1, ADIPOR1, AGER, AGT, AKT1, AMH, ARAF, ATM, AURKA, BDNF, BMP2, BMP4, BMP6, BMP7, BMPR2, BMX, BRD4, BTK, BTNL2, CAMK2A, CAMK4, CAV1, CCN2, CCN5, CD14, CD160, CD163, CD19, CD22, CD244, CD28, CD3E, CD40, CD47, CD74, CD86, CDK1, CDK2, CDK5, CDK5R1, CDK7, CDK9, CDKN1A, CHUK, CKS1B, CLEC11A, CLEC6A, CLEC7A, CLK1, CLK4, CNTFR, CSF1R, CSF2RA, CSF2RB, CSK, CSNK1E, CSNK2A1, CSNK2B, DCLK1, DGKZ, DLG4, EDNRA, EGF, EGFR, EIF2AK1, EIF2AK2, EIF2AK3, EPHB1, EPHB6, EPOR, ERBB2, ERBB3, ERBB4, F3, FAS, FCER1A, FCER1G, FCER2, FCGR1A, FCGR2A, FGF1, FGF14, FGF19, FGF2, FGF7, FGFR1, FGFR3, FGFR4, FLT3, FYN, GAS6, GDF10, GDF2, GDNF, GFRA2, GHRL, GRP, GSK3B, HCK, HDGF, HGF, HSPB8, ICAM1, IFNAR1, IFNLR1, IGF1, IGF1R, IGF2, IKBKB, IKBKE, IKBKG, IL10RB, IL15RA, IL17RA, IL17RB, IL18R1, IL1R1, IL1R2, IL1RAP, IL20RA, IL27RA, IL2RA, IL2RG, IL31RA, IL33R, IL6R, IL6ST, IL9R, INHA, INHBA, INHBB, INSR, IRAK1, IRAK2, IRAK3, IRAK4, ITGA4, ITGA5, ITGAM, ITGAX, ITGB1, ITGB4, JAK2, KIT, KITLG, KSR2, LCK, LEP, LEPR, LGALS3BP, LIFR, LILRB1, LIMK1, LRPAP1, LTBP4, LTBR, LY96, LYN, MAP2K1, MAP2K2, MAP2K3, MAP2K4, MAP2K5, MAP2K6, MAP2K7, MAP3K1, MAP3K10, MAP3K11, MAP3K12, MAP3K14, MAP3K2, MAP3K3, MAP3K5, MAP3K7, MAP3K8, MAP4K2, MAPK1, MAPK10, MAPK11, MAPK12, MAPK13, MAPK14, MAPK15, MAPK7, MAPK8, MAPK9, MAPKAPK2, MAPKAPK5, MARCO, MERTK, MET, MPL, MSR1, MST1, MST1R, MTOR, NCK1, NCK2, NDRG1, NGF, NGFR, NME2, NRG2, NRTN, NTF3, NTRK1, NTRK2, OLR1, OSMR, PDGFB, PDGFRA, PDPK1, PGF, PIK3CA, PIK3R1, PIM2, PLAUR, PRKAA1, PRKAA2, PRKAB1, PRKAG3, PRKAR2B, PRKCA, PRKCB, PRKCD, PRKCE, PRKCZ, PRKD1, PRKD2, PRKG1, PRKG2, PROK1, PTK2, PTK2B, RAF1, RARRES2, RET, RIPK1, RIPK2, ROCK1, ROCK2, RPS6KA2, RPS6KA3, RPS6KA4, SELE, SELL, SELP, SFRP4, SIGIRR, SLAMF1, SPHK1, SRC, STK11, STK16, STK3, STK4, TBK1, TEC, TEK, TGFA, TGFB1, TGFB2, TGFB3, TGFBR1, TGFBR2, TGFBR3, THBD, TLR10, TLR2, TLR3, TLR4, TLR5, TLR6, TLR7, TLR8, TNFRSF10A, TNFRSF10B, TNFRSF11B, TNFRSF12A, TNFRSF18, TNFRSF1A, TNFRSF1B, TNFRSF25, TNFRSF6B, TNFRSF8, TNFRSF9, TREM1, TREM2, TYRO3, TYROBP, UNC5B, VEGFA, VEGFD, WNK1, YES1

Column: pone.0122089.s008.xlsx-S9_Entrez_Gene_Table-Transcriptomic_Data
Caption: (16HBE14o-) gene-specific probe sets pointing to their corresponding genes with differential expression (Fig. 4A, **S3 Table**)  Transcriptomic data of rHla-treated 16HBE14o- and S9 cells and mock-treated cells.(XLSX)  Click here for additional data file
Genes (64): ADAMTS1, ADM, ANKRD1, AOPEP, ATF3, BCL6, BLID, BTG1, CCL2, CCN1, CEBPD, CITED2, CREBRF, CXCL2, CXCL8, DUSP1, DUSP10, DUSP6, EDN1, EGR1, F3, FBXO9, FOS, FOSB, GADD45A, GDPD3, GPR21, H2AC15, H2AC20, H3-7, H4C5, IER3, IL6, JUN, KLF4, MYC, NABP1, NFIL3, NFKBIA, NR4A1, NR4A2, NR4A3, PMEPA1, PPP1R15A, PTGER4, PTX3, RGS2, RHOB, SAT1, SERPINE1, SERTAD4, SGK1, SIK1, SKIL, SLC2A3, SPRY2, TAS2R19, TAS2R31, TNFAIP3, TOB1, TRIB1, ZBED5, ZFP36, ZNF587

Column: pone.0122089.s008.xlsx-16HBE14o-_Entrez_Gene_Table-Transcriptomic_Data
Genes (541): ABHD10, ABLIM3, ACBD5, ACSF2, ADAMTS16, ADGRE2, AEN, AKAP12, ALDH1A3, ANGPTL4, ANKRD13A, AOPEP, APPBP2, ARHGAP42, ARID4A, ARL4D, ARSK, ASB3, ASH1L, ATF3, ATG14, ATG4C, ATP6V0A2, ATXN7L1, AURKA, AVPI1, B3GNT5, BAMBI, BBS4, BCAR1, BCAR3, BCL2L1, BCL2L11, BCL6, BCL9, BCORL1, BLID, BNC1, BORA, BTBD8, BTN3A3, BTRC, BUB1B, BYSL, C11orf24, C1orf116, C1orf74, C5orf34, CBFA2T2, CBLB, CCDC186, CCDC77, CCL2, CCL20, CCND1, CCNF, CCNG2, CCNL1, CCNYL1, CCP110, CD274, CD44, CDC25C, CDC42EP1, CDCA2, CDCA8, CDH5, CDIN1, CEBPD, CENATAC, CENPE, CENPF, CENPL, CEP170, CEP57, CEP76, CEP85, CEP97, CFLAR, CHD8, CITED2, CKS2, CLCF1, CLIP1, CLIP4, CLN8, CMTM3, CNOT8, COTL1, CRCT1, CREBRF, CREBZF, CSF1, CSRNP1, CSRP1, CTDSP2, CTPS1, CXCL1, CYB5R1, CYP24A1, DAPP1, DCAF12, DDIT3, DDX21, DDX60L, DEDD2, DEPDC1, DIO2, DKK1, DNAJB4, DNAJC2, DNMBP, DNTTIP2, DSE, DUSP1, DUSP12, DUSP7, EDN1, EFHD2, EFNA4, EFNB2, EGR1, EGR2, EGR3, EHD1, EHD4, EIF5, ELL2, EMSY, ENC1, EREG, ESPL1, ETS1, ETS2, ETV5, EXO1, EXOSC3, EZH1, F2RL1, F3, FAM117B, FAM217B, FAM234B, FAM53C, FAM86B1, FBXL20, FBXO32, FBXO8, FBXO9, FBXW10, FBXW10B, FERMT2, FHIP2A, FHL2, FIGN, FJX1, FOS, FOSB, FOSL2, FOXB1, FRRS1, FZD2, GADD45B, GAL, GARRE1, GAS2L3, GATAD2B, GBP1, GID4, GLIPR1, GNL2, GNL3, GOLPH3L, GPATCH4, GPR21, GPR87, GPRC5B, GPSM2, GPX8, GRAMD1B, GRAMD1C, GRHL3, GTPBP4, GTSE1, H2AC14, H4C3, HBEGF, HBP1, HCN3, HECA, HELB, HERC4, HERPUD1, HES1, HIVEP1, HJURP, HK2, HMMR, HNRNPA1, HOXA2, HOXA5, HOXA6, HSF2, HYCC1, ICAM1, ID2, ID3, IER2, IER3, IFFO2, IFIT1, IFIT5, IFNGR1, IFRD1, IGBP1, IGFL1, IKZF2, IL11, IL18, IL1A, IL1B, IL1RAP, IL20, IL4R, IL6, IL7R, ILKAP, IPMK, IPPK, IRF2, ITGA2, ITPRID2, JMY, JUN, KAT6B, KBTBD7, KDM3A, KDM3B, KIF18A, KIF18B, KIF20A, KIF20B, KIF2C, KLHL15, KLHL24, KMO, KRT17, KRT80, KRT81, KTI12, LCMT2, LDB1, LETMD1, LHX2, LIF, LIPG, LMO7, LONRF2, LSM14B, LYAR, LYN, MACC1, MADD, MAFF, MAK16, MALL, MALSU1, MAP2K3, MAP3K8, MARS2, MAST3, MAT2A, MEGF9, MEPCE, METTL1, METTL4, MFSD2A, MGA, MICAL2, MICB, MINDY1, MIS18BP1, MLLT10, MRAS, MSL1, MXD1, MYLIP, MYO1B, MYO1E, MYPN, NABP1, NAPEPLD, NCK1, NDC80, NDUFAF4, NEDD4L, NEIL3, NET1, NFIL3, NFKB1, NFKBID, NIFK, NIP7, NOG, NOL6, NOP16, NOP2, NOP56, NOP58, NPIPB3, NR4A1, NR4A2, NT5DC3, NT5E, NUAK2, NUPR1, OARD1, ORAI3, OVOL1, PAIP2B, PAK1IP1, PALLD, PARP16, PCID2, PDCD1LG2, PDGFA, PDGFB, PDP1, PDP2, PDSS1, PHAF1, PHF12, PHF21A, PHF3, PHLDA1, PHLDB2, PLAT, PLAU, PLAUR, PLCE1, PLEK2, PLEKHA7, PLEKHG6, PLEKHM3, PLK1, PLK3, PLXNA2, PMEPA1, PMM2, PNO1, PNPT1, PNRC1, PODXL, POLR1C, POLR1G, POLR3F, POP1, PPP1R15A, PPRC1, PRKACB, PRR12, PRUNE1, PTCH1, PTPRE, PTPRJ, PXDC1, PXMP4, PXN, RAB30, RAB3IP, RBM14, RCAN1, RFX7, RHOB, RHOT1, RICTOR, RIMKLB, RIPK2, RIPK4, RNF144B, RNF169, RNF19A, RPF2, RPL37A, RPP40, RPRD2, RRS1, RSBN1, RUBCN, RXRB, SACK1D, SAMD4A, SAMTOR, SCAI, SCHIP1, SCYL3, SEMA7A, SERPINB1, SERPINB8, SERPINB9, SERPINE1, SERTAD3, SETMAR, SGK1, SH3RF1, SLC20A1, SLC20A2, SLC22A4, SLC25A12, SLC25A32, SLC25A36, SLC26A2, SLC35A1, SLFN12, SMAD3, SMAD4, SMOX, SMURF2, SNAI2, SOCS6, SOS1, SOS2, SOX9, SP4, SPATA31G1, SPRED2, SPRY4, SRSF7, ST3GAL1, STAMBPL1, STPG1, STX11, SUOX, SYDE1, SYTL2, TAF8, TAGLN, TANK, TAS2R4, TATDN1, TCEANC2, TCP11L2, TESK2, TET1, TFAP2A, TFPI2, TGFA, TGFB2, TGM2, THBD, THBS1, TICRR, TIMM8A, TIPARP, TM4SF1, TMCC3, TMEM208, TMEM242, TMEM40, TNC, TNFRSF12A, TNFRSF21, TNFSF10, TNFSF15, TNKS, TNRC6B, TNS4, TOB1, TP53BP2, TP53INP1, TPM1, TPM3, TRAFD1, TRANK1, TRIM16, TRIM59, TRIM68, TRMT1L, TRNT1, TROAP, TTC19, TTC23, TTC33, TTK, TUFT1, TXNIP, UBALD2, URB2, USP30, USP6NL, UTP15, UTP3, VCL, VEGFA, VGLL3, VIPAS39, WDR4, WDR43, WDR48, WDR75, WNT7A, XDH, YEATS2, YOD1, YPEL5, ZBTB40, ZBTB44, ZBTB5, ZC2HC1A, ZC3H12A, ZC3H6, ZFP14, ZFP36, ZFP36L2, ZFP37, ZFP64, ZFYVE1, ZMYM3, ZNF138, ZNF175, ZNF184, ZNF195, ZNF221, ZNF253, ZNF280D, ZNF292, ZNF382, ZNF385A, ZNF391, ZNF436, ZNF570, ZNF587, ZNF609, ZNF615, ZNF687, ZNF706, ZNF740, ZNG1A, ZNG1B, ZNG1E, ZYX
